Paper: PMC8113694
Gene lists read by software from the paper's tables and supplementary files (Rummagene). Names were converted to human gene symbols, whatever the organism studied; row order is not kept.

Column: Table_2.XLSX-SuppTable2-Marker
Caption: The 86 markers confirmed in two or more independent studies can be found in **Supplementary Table 2**  List of the 87 prognostic markers validated on one or more independent studies, identified by the PubMed ID  Click here for additional data file
Genes (73): ACKR3, AKT1, ARID1A, BAP1, BCL2, BIRC5, C5AR1, CA9, CAV1, CCL2, CD163, CD24, CD274, CD4, CD44, CD68, CD8A, CDH1, CDKN1A, CDKN1B, CDKN2A, CIP2A, CNR2, CTNNB1, CXCL9, CXCR4, DAG1, DEFB1, EDNRB, EIF4EBP1, EPAS1, EPCAM, EZH2, FAS, FOXM1, FOXP3, GALNT10, HAVCR2, HIF1A, HPSE, ICOS, IGF1R, IGF2BP3, JAG1, LAG3, LGALS1, MAP3K3, MET, MME, MUC1, NOTCH1, OTOF, PBRM1, PDCD1LG2, PDGFRB, PDZK1, PECAM1, PLIN2, PSMD9, PTEN, RGS5, RPS6, RXRA, SERPINE1, SETD2, TGFBR2, TP53, VASH1, VCAM1, VEGFA, VHL, VIM, YAP1
